Gene lists read by software from the paper's tables and supplementary files (Rummagene). Names were converted to human gene symbols, whatever the organism studied; row order is not kept.

Genes (736): AACS, AAR2, AASDHPPT, ABCB10, ABI2, ABRAXAS2, ACOT13, ACOX1, ACSF3, ACTR10, ACTR6, ADD3, ADNP, ADO, AGAP3, AGO1, AGO2, AGO3, AGRN, AK6, AKAP1, AKR1B1, AKR1C2, AKR1C3, AKR7A2, ALDH16A1, ALDH1A2, ALG5, ALKBH4, ANAPC7, ANKHD1, ANKRD44, AP1M1, APOOL, ARAP1, ARFGAP1, ARFGAP3, ARHGAP21, ARID1A, ARID1B, ASCC2, ASNS, ATP1B1, ATP2B1, ATP5MK, ATP6AP2, ATP6V0D1, ATP6V1C1, ATP6V1G1, ATP6V1H, ATP9A, ATRX, ATXN2, AURKA, AXL, B2M, B4GALT7, BAG1, BAG3, BAZ1B, BCKDK, BCL7C, BRAT1, BUD23, BYSL, C11orf68, CAMK2B, CAMK2D, CAPNS1, CARHSP1, CARM1, CARS1, CASP9, CBR4, CBX8, CC2D1B, CCDC86, CCDC9B, CCNB1, CCNK, CCNT1, CD9, CDC16, CDC27, CDK13, CDK5, CDK5RAP1, CDK8, CDV3, CETN2, CFAP20, CHAMP1, CHERP, CHMP4A, CHTF18, CIAPIN1, CIRBP, CKMT1A, CLN6, CLP1, CMAS, CMTR1, CNBP, CNOT9, COA3, COG1, COG5, COG7, COIL, COL12A1, COMTD1, COPG2, COPS5, COPS6, COPS7A, COPZ1, COX6C, COX7A2, COX7B, COXFA4, CPD, CPOX, CPSF2, CPSF3, CREB1, CRKL, CRYZ, CSPG4, CSTB, CSTF1, CSTF3, CTDP1, CTSB, CWF19L1, CYFIP2, DAP3, DBNL, DBR1, DCAF7, DCAF8, DCPS, DCTN2, DCTN4, DCTN6, DDX20, DDX23, DDX28, DDX41, DECR2, DENND3, DENND4C, DENR, DERA, DFFA, DGKB, DHTKD1, DHX36, DHX38, DHX8, DIMT1, DIS3, DNAJC3, DNAJC7, DNMT1, DNPEP, DNTTIP1, DPF2, DPM1, DPP3, DPP9, DROSHA, ECE1, ECHDC1, ECSIT, EED, EHD3, EIF2B1, EIF2B5, EIF3C, EIF3J, EIF3M, EIF4A2, EIF4E2, ELAVL3, ELOC, ELP2, ELP3, EMC3, ENAM, ENO2, ENPP1, EP300, ERAP1, ERCC2, ERGIC2, ERGIC3, ERH, ESD, EXOC2, EXOC4, EXOSC7, EXOSC9, FADS2, FAM120B, FAM162A, FAM91A1, FANCI, FAR1, FARS2, FASTKD3, FBN1, FBXO22, FDXR, FHL2, FOCAD, FOXRED1, FSTL4, FTO, FYTTD1, GADD45GIP1, GBP2, GCAT, GEMIN4, GFM1, GGCX, GIGYF1, GIPC3, GLO1, GLS, GNS, GPAA1, GPKOW, GRPEL1, GSS, GTF2F2, GTF2H2, GTF2IRD1, GTF3C4, GTF3C5, GTPBP1, GTPBP10, H1-1, H2AC21, H3-3A, HABP4, HAUS6, HAX1, HDAC2, HEATR3, HELZ2, HIBADH, HIBCH, HIGD1A, HIP1R, HJV, HLA-F, HMBS, HMGN1, HMOX2, HNRNPLL, HSD17B8, HSPA14, HSPG2, HTRA2, IFI44L, IFIT5, IFT25, IKBIP, ILKAP, IMP3, IMPA1, IMPDH1, INPP1, INTS13, INTS3, IPO11, IPO4, IQGAP3, IRF2BP1, IRS2, IST1, ISY1, ITGA5, ITGAV, ITPR2, ITPRIP, IVNS1ABP, JPH1, JUNB, KCMF1, KCNN4, KDM3B, KIAA1217, KIF15, KIF4A, KIF5C, KLC1, KLC4, KLF5, KPLCE, KPNA1, KRAS, KRT3, KRT38, KRT73, KRT85, KTI12, KYAT3, L2HGDH, LAMB3, LARP4B, LCMT1, LDB1, LDLR, LEMD2, LEMD3, LENG9, LEO1, LIMS1, LIPA, LMF2, LPL, LRP10, LRRC40, LRRC41, LSM14B, LTV1, MAP1B, MAPRE2, MARS2, MBD2, MCCC1, MCMBP, MDN1, ME2, MECR, MEPCE, METTL17, METTL3, MFAP1, MICU2, MID1, MINK1, MKRN2, MOCOS, MON2, MPG, MRPL15, MRPL17, MRPL20, MRPL32, MRPL38, MRPL39, MRPL44, MRPL47, MRPL48, MRPL9, MRPS11, MRPS14, MRPS24, MRPS26, MRPS30, MRPS31, MRPS35, MSTO1, MTARC1, MTCH1, MTHFD2, MTMR1, MTR, MYCBP2, MYH14, NAA25, NAA50, NAE1, NCAPG2, NCDN, NCOA5, NCOR1, NDUFA9, NDUFAF7, NDUFB9, NDUFS4, NECAB3, NEK9, NELFCD, NELFE, NEU1, NFKB2, NFX1, NIFK, NIPBL, NIT2, NKRF, NMD3, NMRAL1, NOP10, NOP16, NOSIP, NPR1, NPR3, NT5C2, NTHL1, NUBPL, NUDCD1, NUDT16L1, NUDT21, NUDT4, NUMB, NUP35, NUP43, NUSAP1, OBSL1, OCIAD1, OPA1, ORC2, ORC3, OS9, OSBPL8, OSGEP, OTUD4, OXA1L, P3H4, PAF1, PAFAH1B3, PAK2, PANK4, PAPSS2, PARP14, PARP4, PATL1, PBDC1, PBX1, PBX3, PCLAF, PCNP, PDCD10, PDE8B, PDF, PDK4, PECR, PEX3, PFKFB3, PFKFB4, PGM5, PGS1, PHF3, PHKG2, PI4KA, PIP5K1A, PKN3, PLCB3, PLD1, PLEKHA2, PLIN3, PLK1, PNPLA4, PNPLA6, POGZ, POLDIP2, POLM, POLR1E, POLR2C, POLRMT, POM121C, POP7, POTEE, PPHLN1, PPIL1, PPIP5K2, PPM1A, PPM1B, PPP1CC, PPP1R10, PPP6C, PREB, PRIM1, PRIM2, PRKCI, PRKD2, PRKRA, PRMT3, PRPF31, PRPS1, PRPSAP2, PRRC2A, PRRC2B, PRSS1, PRSS3, PSMB4, PSMG2, PTBP2, PTCD1, PTGES3, PTGS2, PTPN12, PTPN23, PTRH2, PTS, PUM1, PUS1, PXDN, PYM1, RAB11B, RAB12, RAB31, RAB3GAP1, RAB3GAP2, RAC2, RAD23B, RAMAC, RANBP6, RANBP9, RAP1B, RAP2B, RBBP4, RBBP5, RBM12, RBM12B, RBM17, RBM22, RBM33, RBM42, RBM5, RBM6, RBMS1, RBMS2, RBMXL1, RC3H1, RCN2, RDH13, RDH14, RECQL4, RELA, RHOC, RIC8A, RIOK1, RIT1, RMDN1, RMI1, RNF20, RNF25, RNMT, RNPS1, RPA2, RPA3, RPL36AL, RPP25, RPP25L, RPS6KA2, RPS6KA3, RPUSD3, RRP8, RRP9, RRS1, RTF1, RUFY1, RXRB, SACK1B, SACK1D, SBF1, SCAF11, SCAF4, SCAF8, SDF2L1, SDR39U1, SEC23IP, SEC24A, SEC24B, SELENOH, SEPTIN10, SGPL1, SHFL, SHROOM2, SIL1, SLAIN2, SLC25A4, SLC25A6, SLC35B2, SLC39A7, SLCO4A1, SLU7, SMARCA4, SMARCB1, SMARCC2, SMARCD1, SMARCD2, SMARCE1, SMN1, SMOC1, SMPD4, SNRPC, SNX2, SNX9, SP3, SPATS2L, SPEN, SPNS1, SQSTM1, SRCAP, SRGAP2C, SRP9, SRPRB, SRSF10, SRSF5, SRSF9, STAU2, STEAP4, STK38, STK38L, STX10, STX17, STX5, STXBP2, SUMO3, SURF1, SYMPK, TAF15, TAF4, TANC1, TBC1D15, TBC1D5, TBCA, TCEAL4, TCF20, TDRD3, TEAD1, TEDC1, TENT5A, TFAP2B, TFB2M, TGFBI, THEM6, THOC1, THOC2, THOC3, THOC5, THYN1, TIA1, TIPRL, TJP1, TMED4, TMEM106B, TMEM201, TMEM223, TMEM62, TMEM70, TMX3, TNFAIP2, TNFAIP3, TNRC6A, TNRC6B, TOM1, TOP2B, TP53BP1, TPD52, TRA2A, TRAF2, TRAF4, TRAPPC3, TRAPPC5, TRIM14, TRIM24, TRIM4, TRIR, TRMT1L, TRMT5, TRRAP, TSC2, TSLIG2, TSLIG3A, TSR1, TSR3, TTC1, TTI1, TUBA1C, TUBB2A, TUBB3, TUBGCP3, TUSC3, UACA, UBA5, UBE2E1, UBE2I, UBE2L5, UBE2N, UBIAD1, UBR5, UCK2, UFD1, ULBP2, USP10, USP15, USP19, VAC14, VAMP3, VAMP8, VPS33A, VPS50, VWA8, WASF2, WBP4, WDR3, WDR33, WDR36, WDR4, WDR5, WDR74, WDR76, WIZ, WLS, WNK1, WRNIP1, WTAP, YIF1B, YIPF5, YLPM1, YTHDC1, YTHDF2, ZC3H13, ZC3H15, ZFC3H1, ZMYM4, ZNF219, ZNF24, ZNF326, ZNF331, ZNF346, ZNF629, ZNF638, ZNF787, ZNFX1, ZNHIT1, ZNHIT2, ZRANB2, ZW10
Column: pone.0286422.s003.xlsx-Venn-Flag-Supplementary_Table_3_The_741_unique_proteins_pulled_down_by_LINC00665_18aa_in_U2OS_cells
Caption: of 741 unique proteins were pulled down in the anti-Flag antibody group (Fig 4B, **S3 Table**)  The 741 unique proteins pulled down by LINC00665_18aa in U2OS cells.(XLSX)  Click here for additional data file

Genes (22): CRYZ, DNMT1, EP300, FHL2, HDAC2, HMOX2, IRS2, JUNB, KRAS, NCOR1, NFKB2, PPP1CC, PRKD2, PTGS2, RELA, RPS6KA2, RPS6KA3, SMARCA4, TAF4, TNRC6A, TNRC6B, UBE2I
Column: pone.0286422.s005.xlsx-Sheet1-Supplementary_Table_5_The_22_proteins_interacted_with_CREB1_using_String_database
Caption: database (https://cn.string-db.org/). Intriguingly, we found that CREB1 can interact with 22 proteins (Fig 5A, **S5 Table**)  The 22 proteins interacted with CREB1 using String database.(XLSX)  Click here for additional data file

Genes (33): ADNP, ARID1A, ARID1B, CARHSP1, CNBP, CREB1, GTF2IRD1, JUNB, KLF5, MBD2, NCOR1, NFKB2, NFX1, NKRF, PBX1, PBX3, PREB, RELA, RXRB, SMARCC2, SMARCE1, SP3, TEAD1, TFAP2B, THYN1, WIZ, ZNF219, ZNF24, ZNF326, ZNF331, ZNF629, ZNF787, ZNFX1
Column: pone.0286422.s004.xlsx-Sheet1-Supplementary_Table_4_The_33_transcriptional_factors_that_can_be_pulled_down_by_LINC00665_18aa_in_U2OS_cells
Caption: total of 33 transcriptional factors were found to be associated with LINC00665_18aa (Fig 4B, **S4 Table**)  The 33 transcriptional factors that can be pulled down by LINC00665_18aa in U2OS cells.(XLSX)  Click here for additional data file

Paper: PMC10246827
